Paper: PMC9232960
Gene lists read by software from the paper's tables and supplementary files (Rummagene). Names were converted to human gene symbols, whatever the organism studied; row order is not kept.

Column: v1.xml-Table_2-Primary_Antibody
Genes (7): OMP SLC17A6 SOX2 SOX9 TBX21 TH UCHL1
